Source: Rummagene, which extracts columns of genes from supplementary tables. Genes are given as human symbols even where the study used another organism, and not in the table's order.

Genes (8): CCDC138 FAM47E-STBD1 FTL GUCY1A1 RANBP2 RSL24D1 SPINK1 ZCCHC2
Column: nihms-1553751.nxml--Gene_ID
Caption: a single predictor of NC, where PRS is computed from the top ten genes (**Table 3**)  Top 10 genes used to construct PRSRANBP2CCDC138GUCY1A3RNU6-66PSPINK1ZCCHC2DQ579288FAM47E-STBD1RSL24D1FTL

Paper: PMC7416450
